Paper: PMC8924128
Source: Rummagene, which extracts columns of genes from supplementary tables. Genes are given as human symbols even where the study used another organism, and not in the table's order.

Column: Table_1.docx-0-ABCC9
Caption: splicing using NetGene2-2.42 (https://services.healthtech.dtu.dk/service.php?NetGene2-2.42). Causative variants were screened by the list of cardiopathy-related genes (**Supplementary Table S1**)  Click here for additional data file
Genes (46): HEY2, CHRNG, PLAGL1, NCOA6, NFKBIL1, CALM1, USP44, NOTCH2, SRF, FOXL2, TTC8, DAND5, KCNQ1, DOLK, MID1, GDF1, ESCO2, LEFTY2, MYH7, PRKD1, CRELD1, ARL13B, GPD1L, TNNT2, DVL2, SMARCD3, KCNE5, TGIF1, FIBP, KIFAP3, BCOR, TBX5, ZEB2, PEX1, IFT122, RFX2, NUMBL, S100Z, ADRB2, SGCG, BBS10, ISL1, MED13L, RAB10, CDK13, SDC2

Column: Table_1.docx-0-ACE
Genes (45): DZIP1, KLF13, HFE, TTN, SDHA, IFT172, ARL6, TP63, BICC1, CITED2, KCNT1, FTO, PEX13, VANGL2, GJA1, LEMD3, FKTN, SMO, BBS12, DOT1L, TLL1, SHH, MED20, TCAP, NCOR2, NUP188, NGF, PROX1, CRHBP, STIL, PLEC, RFX3, MYH7B, ZFPM1, MKKS, CALM2, ADRB3, DAPK3, SALL1, JAG1, KCNE2, EVC, RAB23, GPR161, CDKN1C

Column: Table_1.docx-0-ACP6
Genes (46): TTR, MEF2A, SHOC2, NEBL, OBSCN, GJA5, NIPBL, BMP7, SEL1L3, ASXL2, CALR3, KCNE3, CLDN7, SALL2, IFT20, BBS2, VCL, CRX, SUFU, AGL, MKRN2, SMYD1, DPP6, PSEN1, EDNRA, GPRC6A, KDM5A, PHF8, EVC2, TMBIM4, FXN, JARID2, HMGCL, NOTCH3, LIPC, TPM1, RAF1, ZIC3, CER1, TCF21, MYL2, RIT1, PLN, KMT2D, FLNA, DES

Column: Table_1.docx-0-ACTA2
Genes (46): VEGFA, LLPH, SUPT3H, KDM5B, BBS4, DHCR24, JAZF1, CFC1, AGT, MKS1, TCOF1, CLUL1, IFT57, DPPA4, NOTCH4, EDNRB, AGMO, KRAS, RAI1, NKD1, CASQ2, SEMA3E, ATE1, SMYD2, NEK2, KCNE4, ZNF480, FLNB, GAA, CRYAB, TRDN, PHYHD1, SALL4, MYL3, TWIST1, PPM1K, EYA4, SIX3, GJA8, RNF20, PSEN2, GRID2, OFD1, HOXA1, BMPR1A, MEF2C

Column: Table_1.docx-0-ACTB
Genes (46): TMEM43, SATB2, GJA9, MYLK2, CSRP1, NOTO, PTCH1, KCNH2, CIMAP3, NKX2-5, RNF207, GSK3B, EZH1, LAMA2, FMO5, NELFA, AGTR1, DSC2, DHCR7, CNTF, CAV3, SNAI1, CHD1L, HUWE1, LMNA, GADL1, TRIM32, EED, ZNF528, VEGFC, JPH2, BMPR1B, RAI2, ATP1A2, PPP3CA, MESP1, OSR1, NME8, SUPT5H, SLC26A2, MNDA, CRIPTO, SESN1, KDM6A, BBS5, IFT88

Column: Table_1.docx-0-ACTC1
Genes (45): BMPR2, CSRP3, FOXA2, PQBP1, EZH2, SCN1B, WASHC5, NKX2-6, GLA, LAMA4, CHD2, KMT5B, NEXN, CCDC39, IGFBP4, HAND1, DSG2, EFNB1, NPHP3, ZNF534, JUP, TMPO, LPIN1, METTL16, SLC2A10, TRPM4, RANGRF, ROCK2, UBE2B, DHODH, PAFAH1B1, SNTA1, MSX2, PTCH2, COL11A1, HYLS1, BBS7, TFAP2A, ATP4A, GALNT11, VIT, MYOF, PITX2, SETBP1, KCNJ11

Column: Table_1.docx-0-ACTN2
Genes (45): FBN1, MYBPC3, CTLA4, TNF, CCDC40, WDR5, GLI2, ROR2, TSC1, ID2, MGAT1, FOXC1, NKX3-2, PKD1L1, DSP, PRC1, TFAP2B, NPPA, CHD4, ANK2, SCN3B, GATA4, NF1, SOD2, KCNJ2, IGFBP5, DNAAF1, BUB1B, SLMAP, LAMP2, BBS9, MYOZ2, COL11A2, RAPGEF5, HACD1, SGCA, PAPOLG, EHMT1, ZNF610, ATP4B, HAND2, SANBR, KAT6B, DLL1, UBR1

Column: Table_1.docx-0-ACVR1
Genes (44): NSD2, DNAAF11, PKD2, RBM20, PCMTD2, TBX1, IDUA, FBN2, SCN4B, UMODL1, NPPB, RPGRIP1L, HCN4, TNFRSF21, ZNF638, COL2A1, DST, PTPN11, MYPN, MYH10, NODAL, CTNNA3, NFATC1, LBR, KCNJ5, GLI3, DMRT2, CCT4, SOS1, IHH, PRDM1, SMAD2, KCND2, SGCB, GATA5, MGP, KIF3A, ELN, CHD7, TGFB1, BCL11A, TSEN15, ANKRD1, FOXC2

Column: Table_1.docx-0-ACVR2B
Genes (46): SOX17, IL10, EMD, BCL6, ZNHIT3, COL3A1, PKP2, CHRAC1, DTNA, TGFBR1, GATA6, TNNC1, IER2, WNT3A, NSD1, SGCD, FGB, APOBEC2, FOXH1, MICA, RPSA, CUL3, CACNA1C, CDH1, KIF3B, KCNJ8, NFATC3, DNAI1, MARK2, RECQL5, MYH11, GPC3, BBIP1, SMAD5, KCND3, PRKAB2, NOS3, TTC21B, USF1, SCN5A, MYRF, PTPN22, TBX20, PCSK5, LDB3, HES1

Column: Table_1.docx-0-ADRB1
Genes (43): USP34, NAA15, TGFBR2, KCNMB1, REL, NFATC4, PLA2G7, XPO1, BCL9, EP300, SMARCA4, DVL1, HES4, KIF3C, NUB1, PDLIM3, CACNA2D1, KCNE1, PTPRC, DNAI2, SOX9, PRKAG2, TNNI3, CREBBP, GPD1, BBS1, LEFTY1, MAX, SGCE, MICB, SCNN1D, CHRD, FOXJ1, IFNG, MYH6, TBX3, RUNX2, IPPK, IFT70A, GATAD1, NOTCH1, CYP11B2, CDH2
